Gene lists read by software from the paper's tables and supplementary files (Rummagene). Names were converted to human gene symbols, whatever the organism studied; row order is not kept.

Genes (23): IL7, TIMP1, CALCA, IL3, CXCL13, CCL5, IL1RN, CXCL9, IL27, IL2, TNF, CCL17, IL6, IL10, CXCL10, TREM1, IL17A, CXCL11, IFNG, IL13, IL4, IL5, CCL1
Column: 12877_2021_2173_MOESM1_ESM.docx-2-Target_Control
Caption: RNA-simple RNA extraction Kit (Tiangen, Beijing, China). The concentration of RNA was determined by A**2**  Additional file 1 Supplementary Table S1. PCR Array Gene Symbol Annotation and p-value. Supplementary Table S2: RT-PCR Primer list. Supplementary Table S3: The profiling proteins on the Mouse Cytokine Array. (PDF 222 kb)

Paper: PMC8017763
